Gene lists read by software from the paper's tables and supplementary files (Rummagene). Names were converted to human gene symbols, whatever the organism studied; row order is not kept.

Genes (19): NOS3 PTEN LDHA C1QTNF3 HMGB1 BDNF IGF1R AQP4 MAPK1 BOK VAV1 TWIST1 CREB1 TRPM2 XIAP ROCK1 SLC5A3 SEMA3A FGF9
Column: fnmol-15-931704.nxml--Downstream_pathway
Caption: this review, we specifically focus on how lncRNAs regulate oxidative stress in CNS disorders (**Table 1**)  The molecular targets, downstream pathways and oxidative stress regulation of lncRNAs in central nervous system (CNS) disordersSirt3SEMA3AAQP4TWIST1CTRP3BOKHIF-1αNOS3XIAPPTENFGF9CREBHMGB1BDNFmiR-375/SIX4ROCK1TGF-β1/Nrf2 axisSLC5A3TLR/NF-κB signalingMAPK1Nrf2TRPM2α-SynLDHAVAV1IGF1RNeurod1PI3K/AKT/mTOR pathway

Paper: PMC9241987
